Paper: PMC5106330
Source: Rummagene, which extracts columns of genes from supplementary tables. Genes are given as human symbols even where the study used another organism, and not in the table's order.

Column: v1.xml-Table_2-Driver_mutation
Genes (5): AKT1 EGFR KRAS BRAF NRAS
